Source: Rummagene, which extracts columns of genes from supplementary tables. Genes are given as human symbols even where the study used another organism, and not in the table's order.

Genes (6): HLA-A HLA-B IFNGR2 JAK1 TAPBP HLA-C
Column: PATH-270-317-s001.xlsx-DDEC1_annovar-Gene_refGene

Genes (10): MSH2 MLH1 CD8A CD163 ARID1A CD274 PMS2 ARID1B MSH6 CD68
Column: PATH-270-317-s002.docx-0-Test

Paper: PMC13635600
